Paper: PMC6581439
Source: Rummagene, which extracts columns of genes from supplementary tables. Genes are given as human symbols even where the study used another organism, and not in the table's order.

Column: bty917.nxml--Protein
Caption: 8 key proteins across the mTORC1 signalling network by immunoblotting; for an overview see **Table 2**  mTORC1 timecourse datamTORPRAS40AKTIRS1IR-betaAMPKTSC2p70-S6K
Genes (5): IRS1, RPS6KB1, AKT1, AKT1S1, TSC2
